Paper: PMC7166973
Source: Rummagene, which extracts columns of genes from supplementary tables. Genes are given as human symbols even where the study used another organism, and not in the table's order.

Column: JMV-89-672.nxml--Gene_name
Genes (20): BST2 CCL5 CXCL2 HELZ2 IFI44 IFIT1 IFIT2 IFIT3 IFITM1 MX2 OAS1 OAS2 OAS3 OASL PTGS2 RIGI SAMD9 SOCS1 THEMIS2 USP18
